Paper: PMC10622543 (part 1 of 2)
Source: Rummagene, which extracts columns of genes from supplementary tables. Genes are given as human symbols even where the study used another organism, and not in the table's order.

Column: 41698_2023_466_MOESM2_ESM.xlsx-SarBC-01_-_Sarc-GENE
Caption: To further define the molecular profile of the SarBC-0**1**  Supplementary Data 1
Genes (303): ABL1, ADAMTS18, ADGRE1, ADGRV1, AGBL1, AGPAT4, AHNAK2, AIG1, AKR1C4, ALDH3B1, ALKAL2, ALMS1, ALPG, ANGPTL5, ANK1, ANKS6, ANLN, ANO2, APOB, ARHGAP33, ARHGEF10, ARHGEF3, ASTN2, ATCAY, ATP8A1, AZIN1, BAIAP2L2, BAZ2A, BCAM, BEND4, BICD1, BTN2A1, C20orf202, CACNA1A, CACNA1B, CACNB2, CALCR, CARM1, CARMIL1, CCDC184, CCR7, CCT8, CD248, CDC42BPA, CDH1, CDH12, CDH13, CDH18, CDHR5, CDKN1A, CEP162, CEP170, CEP295, CHD7, CLBA1, CNTN3, COBL, COL11A1, COL16A1, COL4A2, COL5A1, CPAP, CPEB2, CRACD, CRB1, CSMD1, CSMD3, CUBN, CUTA, DAB2IP, DDB1, DGAT1, DGKE, DISP2, DMRTA2, DNAH6, DOP1B, DUSP8, DUT, EFNB1, EHBP1, ELF1, ENDOD1, ENPEP, EPHA6, ERBB3, FAM135B, FANCM, FARP1, FAT1, FAT4, FBXL15, FBXL7, FBXO11, FLNC, FMO4, FNDC11, FNDC3B, FNIP1, FOXP2, FRAS1, FYB1, GAB1, GABARAPL2, GALNT17, GDPD3, GGT5, GLDC, GPR157, GPR50, GPR6, GPR63, GRIK2, GRK1, GRM4, GUCY1A2, HCN4, HIVEP2, HMBOX1, HPGD, HSPD1, HTR5A, IFNL2, IGSF1, IGSF10, IL27RA, INPP5E, IPO8, IRF2BPL, IRF5, ITGB1, ITPR1, JAKMIP2, JMJD6, KANSL1, KATNIP, KCNH8, KEL, KIAA0753, KIF26A, KIF2B, KIF4B, KIF7, KLHL17, KMT2C, KMT2D, KRAS, KRT13, LAMA2, LAMA3, LGR4, LHX6, LHX8, LILRB4, LIPH, LOXHD1, LOXL3, LRP5, MACF1, MAP1S, MARK1, MEOX2, MEPCE, MGA, MGAT3, MND1, MON1B, MPC2, MTMR14, MTMR7, MUC16, MUC4, MUC6, MYH7, MYH9, MYLK2, MYO10, MYRIP, NACAD, NBEAL2, NCBP3, NCOA1, NDUFB6, NEDD4L, NELL1, NFIC, NGRN, NKX2-4, NMB, NRCAM, NUP133, NUP210L, NXPE3, OAF, ODF4, OR51Q1, OR52E4, OR5AS1, OR5B12, OR5D16, OR5D18, OTUD6A, OXR1, P3H4, PARP15, PAX4, PCARE, PCDHA13, PCDHB14, PCDHB8, PCDHGA8, PCLO, PDCD7, PDE6A, PDS5A, PDZRN3, PER2, PGR, PHLDB3, POLDIP2, PPA1, PPFIA2, PPIL2, PPL, PSEN2, PTGIR, PTPN7, PTPRT, PYROXD1, RALGAPA1, RALGAPA2, RANBP6, RB1, RFX2, RFX6, RGMA, RNASEH2A, RNF43, RXFP2, RYR3, SACS, SBF1, SCAMP4, SCRT1, SDHC, SDK1, SEMA4A, SEPSECS, SEPTIN12, SEZ6, SHISAL1, SHOC2, SLC41A1, SLC4A7, SLC61A1, SLC6A7, SMC2, SMCHD1, SMO, SNTA1, SNX11, SPAG4, SPIN3, SPMAP1, SPMIP6, SPRY2, SSC4D, STARD9, STRADA, SYNE1, SYNE2, SYNPR, TAF2, TAS2R4, TCERG1L, TDRD15, TMEM169, TMEM74B, TP53, TRIM58, TRO, TRPC3, TRPM1, TSR3, TTC23L, TTN, UBR2, USP17L2, UTP20, UVSSA, VN1R2, WDR81, ZBTB44, ZC3H12D, ZCCHC12, ZDHHC24, ZFP57, ZNF385B, ZNF469, ZNF687, ZNF790, ZNF814, ZNF835

Column: 41698_2023_466_MOESM2_ESM.xlsx-SarBC-01_-_Sarc-ENSEMBL_ID
Caption: To further define the molecular profile of the SarBC-0**1**  Supplementary Data 1
Genes (303): ABL1, ADAMTS18, ADGRE1, ADGRV1, AGPAT4, AHNAK2, AIG1, AKR1C4, ALDH3B1, ALKAL2, ALMS1, ALPG, ANGPTL5, ANK1, ANKS6, ANLN, ANO2, APOB, ARHGAP33, ARHGEF10, ARHGEF3, ASTN2, ATCAY, ATP8A1, AZIN1, BAIAP2L2, BAZ2A, BCAM, BEND4, BICD1, BTN2A1, C20orf202, CACNA1A, CACNA1B, CACNB2, CALCR, CARM1, CARMIL1, CCDC184, CCR7, CCT8, CD248, CDC42BPA, CDH1, CDH12, CDH13, CDH18, CDHR5, CDKN1A, CEP162, CEP170, CEP295, CHD7, CLBA1, CNTN3, COBL, COL11A1, COL16A1, COL4A2, COL5A1, CPAP, CPEB2, CRACD, CRB1, CRYBG1, CSMD1, CSMD3, CUBN, CUTA, DAB2IP, DDB1, DGAT1, DGKE, DISP2, DMRTA2, DNAH6, DOP1B, DUSP8, DUT, EFNB1, EHBP1, ELF1, ENDOD1, ENPEP, EPHA6, ERBB3, FAM135B, FANCM, FARP1, FAT1, FAT4, FBXL15, FBXL7, FBXO11, FLNC, FMO4, FNDC11, FNDC3B, FNIP1, FOXP2, FRAS1, FYB1, GAB1, GABARAPL2, GALNT17, GDPD3, GGT5, GLDC, GPR157, GPR50, GPR6, GPR63, GRIK2, GRK1, GRM4, GUCY1A2, HCN4, HIVEP2, HMBOX1, HPGD, HSPD1, HTR5A, IFNL2, IGSF1, IGSF10, IL27RA, INPP5E, IPO8, IRF2BPL, IRF5, ITGB1, ITPR1, JAKMIP2, JMJD6, KANSL1, KATNIP, KCNH8, KEL, KIAA0753, KIF26A, KIF2B, KIF4B, KIF7, KLHL17, KMT2C, KMT2D, KRAS, KRT13, LAMA2, LAMA3, LGR4, LHX6, LHX8, LILRB4, LIPH, LOXHD1, LOXL3, LRP5, MACF1, MAP1S, MARK1, MEOX2, MEPCE, MGA, MGAT3, MND1, MON1B, MPC2, MTMR14, MTMR7, MUC16, MUC4, MUC6, MYH7, MYH9, MYLK2, MYO10, MYRIP, NACAD, NBEAL2, NCBP3, NCOA1, NDUFB6, NEDD4L, NELL1, NFIC, NGRN, NKX2-4, NMB, NRCAM, NUP133, NUP210L, NXPE3, OAF, ODF4, OR51Q1, OR52E4, OR5AS1, OR5B12, OR5D16, OR5D18, OTUD6A, OXR1, P3H4, PARP15, PAX4, PCARE, PCDHA13, PCDHB14, PCDHB8, PCDHGA8, PCLO, PDCD7, PDE6A, PDS5A, PDZRN3, PER2, PGR, PHLDB3, POLDIP2, PPA1, PPFIA2, PPIL2, PPL, PSEN2, PTGIR, PTPN7, PTPRT, PYROXD1, RALGAPA1, RALGAPA2, RANBP6, RB1, RFX2, RFX6, RGMA, RNASEH2A, RNF43, RXFP2, RYR3, SACS, SBF1, SCAMP4, SCRT1, SDHC, SDK1, SEMA4A, SEPSECS, SEPTIN12, SEZ6, SHISAL1, SHOC2, SLC41A1, SLC4A7, SLC61A1, SLC6A7, SMC2, SMCHD1, SMO, SNTA1, SNX11, SPAG4, SPIN3, SPMAP1, SPMIP6, SPRY2, SSC4D, STARD9, STRADA, SYNE1, SYNE2, SYNPR, TAF2, TAS2R4, TCERG1L, TDRD15, TMEM169, TMEM74B, TP53, TRIM58, TRO, TRPC3, TRPM1, TSR3, TTC23L, TTN, UBR2, USP17L2, UTP20, UVSSA, VN1R2, WDR81, ZBTB44, ZC3H12D, ZCCHC12, ZDHHC24, ZFP57, ZNF385B, ZNF469, ZNF687, ZNF790, ZNF814, ZNF835

Column: 41698_2023_466_MOESM2_ESM.xlsx-SarBC-01_-_UroCa-GENE
Caption: To further define the molecular profile of the SarBC-0**1**  Supplementary Data 1
Genes (247): ABL1, ADAMTS3, ADAMTSL3, ADRM1, AGPAT4, AKAP4, ALKAL2, ALMS1, ALPG, ANGPTL5, ANK1, ANKS6, ANLN, APOB, ARHGAP33, ARHGEF10, ARHGEF3, ASTN2, ATCAY, ATP2B3, ATP8A1, AZIN1, BAIAP2L2, BAZ2A, BCAM, BEND4, BICD1, BTN2A1, C20orf202, CACNA1B, CACNB2, CARM1, CCDC184, CCR7, CD248, CDC42BPA, CDH1, CDH12, CDH13, CDH18, CDHR5, CDKN1A, CEP162, CEP170, CEP295, CHD7, CLBA1, CNTN3, COL11A1, COL16A1, COL4A2, COL5A1, CPEB2, CRACD, CRB1, CSMD1, CSMD3, CUBN, DDB1, DFFB, DGAT1, DGKE, DMRTA2, DNAH6, DOP1B, DPP4, DUT, EHBP1, ELF1, ENPEP, EPHA6, ERAP1, ERBB3, EVC2, FAM135B, FANCM, FAT1, FAT4, FBXO11, FLNC, FMO4, FNDC3B, FNIP1, FRAS1, FYB1, GABARAPL2, GALNT17, GDPD3, GGT5, GPR50, GRIK2, GRM4, GUCY1A2, HAVCR1, HCN4, HIVEP2, HSD3B2, HSPB2, HSPD1, IFNL2, IGSF1, IGSF10, IL27RA, INPP5E, IRF2BPL, IRF5, ITGB1, KANSL1, KCNH8, KIF26A, KIF4B, KIF7, KLHL17, KMT2C, KMT2D, KRAS, KRT13, LAMA2, LAMA3, LGR4, LHX6, LHX8, LOXL3, LRP5, MAP1S, MARK1, MEOX2, MGA, MON1B, MPC2, MTMR14, MTMR7, MUC4, MUC6, MYH7, MYLK2, MYO10, MYO5B, MYO9A, NANOGNB, NBPF10, NCBP3, NCOA1, NDUFB6, NEDD4L, NELL1, NFIC, NKX2-4, NMB, NUP210L, OAF, ODF4, OR2AG2, OR51Q1, OR52L1, OR5AS1, OR5B12, OR5D16, OR5D18, OTUD6A, OXR1, P3H4, PCDHA13, PCDHA6, PCDHB14, PCDHB8, PCDHGA8, PDE6A, PDS5A, PDZRN3, PER2, PHLDB3, POLDIP2, PPFIA2, PSEN2, PTGIR, PTPN7, PTPRT, PYROXD1, RALGAPA1, RALGAPA2, RANBP6, RB1, RFX2, RFX6, RGMA, RGS22, RNASEH2A, RNF43, RYR3, SACS, SBF1, SCAMP4, SCRT1, SDHC, SDK1, SEPSECS, SEPTIN12, SEZ6, SHISAL1, SLC41A1, SLC61A1, SLC6A7, SMC2, SMCHD1, SMO, SNX11, SPAG4, SPIN3, SPMAP1, STARD9, STRADA, SYNE1, SYNE2, SYNPR, TAF2, TAS2R4, TAT, TCERG1L, TDRD15, TMEM169, TMEM74B, TP53, TRIM58, TRIM71, TRO, TRPC3, TRPM1, TTN, UBP1, UBR2, USP17L2, UTP20, VCX2, VN1R2, WDR81, XKR5, ZBTB44, ZDHHC24, ZFP57, ZNF385B, ZNF469, ZNF532, ZNF594, ZNF790, ZNF814, ZNF835

Column: 41698_2023_466_MOESM2_ESM.xlsx-SarBC-01_-_UroCa-ENSEMBL_ID
Caption: To further define the molecular profile of the SarBC-0**1**  Supplementary Data 1
Genes (248): ABL1, ADAMTS3, ADAMTSL3, ADRM1, AGPAT4, AKAP4, ALKAL2, ALMS1, ALPG, ANGPTL5, ANK1, ANKS6, ANLN, APOB, ARHGAP33, ARHGEF10, ARHGEF3, ASTN2, ATCAY, ATP2B3, ATP8A1, AZIN1, BAIAP2L2, BAZ2A, BCAM, BEND4, BICD1, BTN2A1, C20orf202, CACNA1B, CACNB2, CARM1, CCDC184, CCR7, CD248, CDC42BPA, CDH1, CDH12, CDH13, CDH18, CDHR5, CDKN1A, CEP162, CEP170, CEP295, CHD7, CLBA1, CNTN3, COL11A1, COL16A1, COL4A2, COL5A1, CPEB2, CRACD, CRB1, CRYBG1, CSMD1, CSMD3, CUBN, DDB1, DFFB, DGAT1, DGKE, DMRTA2, DNAH6, DOP1B, DPP4, DUT, EHBP1, ELF1, ENPEP, EPHA6, ERAP1, ERBB3, EVC2, FAM135B, FANCM, FAT1, FAT4, FBXO11, FLNC, FMO4, FNDC3B, FNIP1, FRAS1, FYB1, GABARAPL2, GALNT17, GDPD3, GGT5, GPR50, GRIK2, GRM4, GUCY1A2, HAVCR1, HCN4, HIVEP2, HSD3B2, HSPB2, HSPD1, IFNL2, IGSF1, IGSF10, IL27RA, INPP5E, IRF2BPL, IRF5, ITGB1, KANSL1, KCNH8, KIF26A, KIF4B, KIF7, KLHL17, KMT2C, KMT2D, KRAS, KRT13, LAMA2, LAMA3, LGR4, LHX6, LHX8, LOXL3, LRP5, MAP1S, MARK1, MEOX2, MGA, MON1B, MPC2, MTMR14, MTMR7, MUC4, MUC6, MYH7, MYLK2, MYO10, MYO5B, MYO9A, NANOGNB, NBPF10, NCBP3, NCOA1, NDUFB6, NEDD4L, NELL1, NFIC, NKX2-4, NMB, NUP210L, OAF, ODF4, OR2AG2, OR51Q1, OR52L1, OR5AS1, OR5B12, OR5D16, OR5D18, OTUD6A, OXR1, P3H4, PCDHA13, PCDHA6, PCDHB14, PCDHB8, PCDHGA8, PDE6A, PDS5A, PDZRN3, PER2, PHLDB3, POLDIP2, PPFIA2, PSEN2, PTGIR, PTPN7, PTPRT, PYROXD1, RALGAPA1, RALGAPA2, RANBP6, RB1, RFX2, RFX6, RGMA, RGS22, RNASEH2A, RNF43, RYR3, SACS, SBF1, SCAMP4, SCRT1, SDHC, SDK1, SEPSECS, SEPTIN12, SEZ6, SHISAL1, SLC41A1, SLC61A1, SLC6A7, SMC2, SMCHD1, SMO, SNX11, SPAG4, SPIN3, SPMAP1, STARD9, STRADA, SYNE1, SYNE2, SYNPR, TAF2, TAS2R4, TAT, TCERG1L, TDRD15, TMEM169, TMEM74B, TP53, TRIM58, TRIM71, TRO, TRPC3, TRPM1, TTN, UBP1, UBR2, USP17L2, UTP20, VCX2, VN1R2, WDR81, XKR5, ZBTB44, ZDHHC24, ZFP57, ZNF385B, ZNF469, ZNF532, ZNF594, ZNF790, ZNF814, ZNF835

Column: 41698_2023_466_MOESM2_ESM.xlsx-SarBC-01_-_Org_P6-GENE
Caption: To further define the molecular profile of the SarBC-0**1**  Supplementary Data 1
Genes (378): ABCA5, ABL1, ADAMTSL3, ADGRB3, ADGRE5, ADRM1, AGPAT4, AHCY, AKAP4, AKAP8L, ALKAL2, ALMS1, ALPG, ANGPTL5, ANK1, ANKS6, ANLN, APOB, ARHGAP33, ARHGEF10, ARHGEF3, ARMH3, ASTN2, ATCAY, ATP2B3, ATP5MG, ATP8A1, AZIN1, BAIAP2L2, BAZ2A, BCAM, BEND4, BICD1, BLTP1, BRD1, BTN2A1, C1QTNF4, C20orf202, CACNA1B, CACNB2, CARM1, CBLL1, CCDC184, CCR7, CD248, CD300LB, CDC42BPA, CDH1, CDH12, CDH13, CDH18, CDHR5, CDKN1A, CELSR1, CEP162, CEP170, CEP295, CHD7, CIC, CIRSR, CLBA1, CLUH, CNTN3, COL11A1, COL16A1, COL4A2, COL5A1, COX10, CPEB2, CPEB3, CRACD, CRB1, CSK, CSMD1, CSMD3, CUBN, DCC, DCLK2, DDB1, DFFB, DGAT1, DGKE, DMRTA2, DMXL1, DNAH6, DOP1B, DPP4, DUT, EHBP1, EIF4G2, EIF4G3, ELF1, ENPEP, ENTREP2, EPHA6, ERBB3, ERBB4, FABP7, FAM135B, FAM13B, FANCM, FAT1, FAT4, FBXO11, FBXW2, FLNC, FMO4, FNDC3B, FNIP1, FRAS1, FSTL5, FYB1, GABARAPL2, GABRG2, GALNT1, GALNT17, GALNT7, GDPD3, GGT5, GIGYF2, GJD2, GLP2R, GNB5, GNG5, GPR50, GRIA2, GRIK2, GRIK4, GRM4, GRM8, GUCY1A2, HAPSTR1, HAVCR1, HCN4, HDIP1, HIVEP1, HIVEP2, HSPA8, HSPB2, HSPD1, HUNK, IFNL2, IGSF1, IGSF10, IL27RA, IL5RA, ILF3, INA, INPP5E, IRF2BPL, IRF5, ITGB1, ITPRID2, KANSL1, KBTBD7, KCNH8, KCTD12, KDM2A, KDM6B, KIDINS220, KIF1A, KIF26A, KIF4B, KIF7, KLHL17, KMT2C, KMT2D, KRAS, KRT13, LAMA2, LAMA3, LGR4, LHX6, LHX8, LIN54, LOXL3, LRATD1, LRBA, LRP5, LRRFIP2, MAP1S, MAP2K4, MAP3K9, MARK1, MAST4, MBD5, MBIP, MBP, MFAP1, MGA, MIB1, MKRN1, MON1B, MPC2, MS4A12, MS4A2, MSANTD2, MTMR14, MTMR7, MUC13, MUC4, MUC6, MYH1, MYH2, MYH3, MYH7, MYH8, MYLK2, MYO10, MYO5B, MYO9A, N4BP2L1, NAA25, NANOGNB, NANOS1, NAP1L1, NCBP3, NCOA1, NDUFB6, NEDD4, NEDD4L, NEK9, NELL1, NFIC, NKX2-4, NMB, NOVA1, NPHS1, NPTN, NR2F2, NRP2, NTNG1, NUFIP2, NUP210L, NUP98, OAF, ODF4, OR51Q1, OR52L1, OR5AS1, OR5B12, OR5D16, OR5D18, OSBP, OTUD6A, OXR1, P3H4, PABPC5, PATZ1, PCDH17, PCDHA13, PCDHA6, PCDHB14, PCDHB8, PCDHGA8, PDE6A, PDS5A, PDZRN3, PELI2, PER2, PHLDB3, PIK3R5, POLDIP2, PPFIA2, PPID, PPP1R12A, PSEN2, PSG7, PSMA1, PSMA5, PSTPIP1, PTGIR, PTP4A1, PTPN7, PTPRT, PYROXD1, RAB11A, RABEP1, RALGAPA1, RALGAPA2, RANBP6, RB1, RBM22, RBM25, RBM33, RELCH, RFX2, RFX6, RGMA, RHOT1, RNASEH2A, RNF43, RORA, RP1L1, RPL37A, RRAS2, RYR3, SACS, SBF1, SCAF4, SCAMP4, SCG3, SCRT1, SDHC, SDK1, SEPSECS, SEPTIN12, SETD5, SEZ6, SGSM2, SHISA6, SHISAL1, SLC41A1, SLC4A4, SLC61A1, SLC6A7, SLCO3A1, SMC2, SMCHD1, SMO, SMTNL2, SNX1, SNX11, SORBS2, SPAG4, SPIN3, SPMAP1, SRF, STARD9, STRADA, STRBP, STRN3, SV2C, SYNE1, SYNE2, SYNPR, TAF2, TAS2R4, TBX1, TCERG1L, TCF7L2, TDRD15, THBS1, TLK1, TMEM169, TMEM184B, TMEM65, TMEM74B, TP53, TPT1, TRIM33, TRIM58, TRIM8, TRO, TRPC3, TRPM1, TTC3, TTN, UBP1, UBR2, USP14, USP17L2, UTP20, VCX2, VN1R2, WDR81, WNT11, XKR5, XPO1, ZBTB44, ZDBF2, ZDHHC24, ZFP57, ZNF385B, ZNF469, ZNF790, ZNF814, ZNF835

Column: 41698_2023_466_MOESM2_ESM.xlsx-SarBC-01_-_Org_P6-ENSEMBL_ID
Caption: To further define the molecular profile of the SarBC-0**1**  Supplementary Data 1
Genes (379): ABCA5, ABL1, ADAMTSL3, ADGRB3, ADGRE5, ADRM1, AGPAT4, AHCY, AKAP4, AKAP8L, ALKAL2, ALMS1, ALPG, ANGPTL5, ANK1, ANKS6, ANLN, APOB, ARHGAP33, ARHGEF10, ARHGEF3, ARMH3, ASTN2, ATCAY, ATP2B3, ATP5MG, ATP8A1, AZIN1, BAIAP2L2, BAZ2A, BCAM, BEND4, BICD1, BLTP1, BRD1, BTN2A1, C1QTNF4, C20orf202, CACNA1B, CACNB2, CARM1, CBLL1, CCDC184, CCR7, CD248, CD300LB, CDC42BPA, CDH1, CDH12, CDH13, CDH18, CDHR5, CDKN1A, CELSR1, CEP162, CEP170, CEP295, CHD7, CIC, CIRSR, CLBA1, CLUH, CNTN3, COL11A1, COL16A1, COL4A2, COL5A1, COX10, CPEB2, CPEB3, CRACD, CRB1, CRYBG1, CSK, CSMD1, CSMD3, CUBN, DCC, DCLK2, DDB1, DFFB, DGAT1, DGKE, DMRTA2, DMXL1, DNAH6, DOP1B, DPP4, DUT, EHBP1, EIF4G2, EIF4G3, ELF1, ENPEP, ENTREP2, EPHA6, ERBB3, ERBB4, FABP7, FAM135B, FAM13B, FANCM, FAT1, FAT4, FBXO11, FBXW2, FLNC, FMO4, FNDC3B, FNIP1, FRAS1, FSTL5, FYB1, GABARAPL2, GABRG2, GALNT1, GALNT17, GALNT7, GDPD3, GGT5, GIGYF2, GJD2, GLP2R, GNB5, GNG5, GPR50, GRIA2, GRIK2, GRIK4, GRM4, GRM8, GUCY1A2, HAPSTR1, HAVCR1, HCN4, HDIP1, HIVEP1, HIVEP2, HSPA8, HSPB2, HSPD1, HUNK, IFNL2, IGSF1, IGSF10, IL27RA, IL5RA, ILF3, INA, INPP5E, IRF2BPL, IRF5, ITGB1, ITPRID2, KANSL1, KBTBD7, KCNH8, KCTD12, KDM2A, KDM6B, KIDINS220, KIF1A, KIF26A, KIF4B, KIF7, KLHL17, KMT2C, KMT2D, KRAS, KRT13, LAMA2, LAMA3, LGR4, LHX6, LHX8, LIN54, LOXL3, LRATD1, LRBA, LRP5, LRRFIP2, MAP1S, MAP2K4, MAP3K9, MARK1, MAST4, MBD5, MBIP, MBP, MFAP1, MGA, MIB1, MKRN1, MON1B, MPC2, MS4A12, MS4A2, MSANTD2, MTMR14, MTMR7, MUC13, MUC4, MUC6, MYH1, MYH2, MYH3, MYH7, MYH8, MYLK2, MYO10, MYO5B, MYO9A, N4BP2L1, NAA25, NANOGNB, NANOS1, NAP1L1, NCBP3, NCOA1, NDUFB6, NEDD4, NEDD4L, NEK9, NELL1, NFIC, NKX2-4, NMB, NOVA1, NPHS1, NPTN, NR2F2, NRP2, NTNG1, NUFIP2, NUP210L, NUP98, OAF, ODF4, OR51Q1, OR52L1, OR5AS1, OR5B12, OR5D16, OR5D18, OSBP, OTUD6A, OXR1, P3H4, PABPC5, PATZ1, PCDH17, PCDHA13, PCDHA6, PCDHB14, PCDHB8, PCDHGA8, PDE6A, PDS5A, PDZRN3, PELI2, PER2, PHLDB3, PIK3R5, POLDIP2, PPFIA2, PPID, PPP1R12A, PSEN2, PSG7, PSMA1, PSMA5, PSTPIP1, PTGIR, PTP4A1, PTPN7, PTPRT, PYROXD1, RAB11A, RABEP1, RALGAPA1, RALGAPA2, RANBP6, RB1, RBM22, RBM25, RBM33, RELCH, RFX2, RFX6, RGMA, RHOT1, RNASEH2A, RNF43, RORA, RP1L1, RPL37A, RRAS2, RYR3, SACS, SBF1, SCAF4, SCAMP4, SCG3, SCRT1, SDHC, SDK1, SEPSECS, SEPTIN12, SETD5, SEZ6, SGSM2, SHISA6, SHISAL1, SLC41A1, SLC4A4, SLC61A1, SLC6A7, SLCO3A1, SMC2, SMCHD1, SMO, SMTNL2, SNX1, SNX11, SORBS2, SPAG4, SPIN3, SPMAP1, SRF, STARD9, STRADA, STRBP, STRN3, SV2C, SYNE1, SYNE2, SYNPR, TAF2, TAS2R4, TBX1, TCERG1L, TCF7L2, TDRD15, THBS1, TLK1, TMEM169, TMEM184B, TMEM65, TMEM74B, TP53, TPT1, TRIM33, TRIM58, TRIM8, TRO, TRPC3, TRPM1, TTC3, TTN, UBP1, UBR2, USP14, USP17L2, UTP20, VCX2, VN1R2, WDR81, WNT11, XKR5, XPO1, ZBTB44, ZDBF2, ZDHHC24, ZFP57, ZNF385B, ZNF469, ZNF790, ZNF814, ZNF835

Column: 41698_2023_466_MOESM2_ESM.xlsx-SarBC-01_-_Org_P20-GENE
Caption: To further define the molecular profile of the SarBC-0**1**  Supplementary Data 1
Genes (283): ABCA13, ABL1, AGPAT4, AKAP4, ALKAL2, ALMS1, ALPG, ANGPTL5, ANK1, ANKS6, ANLN, APOB, ARFGEF3, ARHGAP33, ARHGEF10, ARHGEF3, ASTN2, ATCAY, ATP2B3, ATP8A1, AVPR1B, AZIN1, BAIAP2L2, BAZ2A, BCAM, BEND4, BICD1, BSG, BTN2A1, C20orf202, CACNA1B, CACNB2, CARM1, CCDC184, CCR7, CD163, CD248, CDC42BPA, CDH1, CDH12, CDH13, CDH18, CDHR5, CDKN1A, CEP162, CEP170, CEP295, CHD7, CHRM2, CLBA1, CNTN3, COL11A1, COL16A1, COL4A2, COL5A1, CPEB2, CRACD, CRB1, CSMD1, CSMD3, CUBN, DDB1, DENND2A, DGAT1, DGKE, DMRTA2, DNAH6, DOP1B, DUT, EHBP1, ELF1, ENPEP, EPHA6, ERBB3, ESR1, FAM135B, FAM209B, FANCM, FAT1, FAT4, FBXO11, FLNC, FMO4, FNDC3B, FNIP1, FRAS1, FYB1, GABARAPL2, GABRB2, GALNT17, GDPD3, GGT5, GNB5, GPR50, GRIK2, GRM4, GUCY1A2, HADHB, HAVCR1, HCN4, HHEX, HIVEP2, HNRNPC, HSPB2, HSPD1, IFNL2, IGSF1, IGSF10, IL27RA, INPP5E, IQSEC2, IRF2BPL, IRF5, ITGB1, KANSL1, KAT7, KCNH8, KIF26A, KIF4B, KIF7, KLHL17, KLK12, KMT2C, KMT2D, KRAS, KRT13, LAMA2, LAMA3, LGR4, LHX6, LHX8, LOXL3, LRP5, MAP1S, MARK1, MAST1, MEOX2, MFAP3L, MGA, MIPOL1, MON1B, MPC2, MS4A12, MS4A6E, MTMR14, MTMR7, MUC4, MUC6, MYH2, MYH7, MYLK2, MYO10, MYO9A, NACC1, NANOGNB, NBAS, NCBP3, NCOA1, NDUFB6, NEDD4L, NELL1, NFIC, NKX2-4, NMB, NUP210L, OAF, ODF4, OR4C3, OR51Q1, OR52L1, OR5AS1, OR5B12, OR5D16, OR5D18, OR5H14, OSBPL3, OTUD6A, OXR1, P3H4, PCDHA13, PCDHA6, PCDHB14, PCDHB7, PCDHB8, PCDHGA7, PCDHGA8, PDE6A, PDS5A, PDZRN3, PER2, PHLDB3, PKIB, PLCL2, POLDIP2, PPFIA2, PRDM11, PRKD1, PSEN2, PTGIR, PTPN7, PTPRD, PTPRT, PYROXD1, RALGAPA1, RALGAPA2, RANBP6, RB1, RBCK1, RFX2, RFX6, RGMA, RNASEH2A, RNF43, RPS3, RXFP3, RYR2, RYR3, SACS, SAT2, SBF1, SCAMP4, SCG3, SCRT1, SCTR, SDHC, SDK1, SELE, SEPSECS, SEPTIN12, SERPINA1, SEZ6, SH2B1, SHF, SHISAL1, SLC41A1, SLC61A1, SLC6A7, SMC2, SMCHD1, SMO, SNX11, SORCS1, SPAG4, SPIN3, SPMAP1, STARD9, STRADA, SYNE1, SYNE2, SYNPR, TAF2, TAS2R4, TCERG1L, TDRD15, TMEM169, TMEM74B, TP53, TP53BP2, TPX2, TRIM58, TRO, TRPC3, TRPM1, TTN, UBR2, USP17L2, USP43, UTP20, VCX2, VN1R2, WDFY4, WDR81, XKR5, ZBTB44, ZCCHC10, ZDHHC24, ZFP57, ZNF385B, ZNF469, ZNF780B, ZNF790, ZNF814, ZNF835

Column: 41698_2023_466_MOESM2_ESM.xlsx-SarBC-01_-_Org_P20-ENSEMBL_ID
Caption: To further define the molecular profile of the SarBC-0**1**  Supplementary Data 1
Genes (284): ABCA13, ABL1, AGPAT4, AKAP4, ALKAL2, ALMS1, ALPG, ANGPTL5, ANK1, ANKS6, ANLN, APOB, ARFGEF3, ARHGAP33, ARHGEF10, ARHGEF3, ASTN2, ATCAY, ATP2B3, ATP8A1, AVPR1B, AZIN1, BAIAP2L2, BAZ2A, BCAM, BEND4, BICD1, BSG, BTN2A1, C20orf202, CACNA1B, CACNB2, CARM1, CCDC184, CCR7, CD163, CD248, CDC42BPA, CDH1, CDH12, CDH13, CDH18, CDHR5, CDKN1A, CEP162, CEP170, CEP295, CHD7, CHRM2, CLBA1, CNTN3, COL11A1, COL16A1, COL4A2, COL5A1, CPEB2, CRACD, CRB1, CRYBG1, CSMD1, CSMD3, CUBN, DDB1, DENND2A, DGAT1, DGKE, DMRTA2, DNAH6, DOP1B, DUT, EHBP1, ELF1, ENPEP, EPHA6, ERBB3, ESR1, FAM135B, FAM209B, FANCM, FAT1, FAT4, FBXO11, FLNC, FMO4, FNDC3B, FNIP1, FRAS1, FYB1, GABARAPL2, GABRB2, GALNT17, GDPD3, GGT5, GNB5, GPR50, GRIK2, GRM4, GUCY1A2, HADHB, HAVCR1, HCN4, HHEX, HIVEP2, HNRNPC, HSPB2, HSPD1, IFNL2, IGSF1, IGSF10, IL27RA, INPP5E, IQSEC2, IRF2BPL, IRF5, ITGB1, KANSL1, KAT7, KCNH8, KIF26A, KIF4B, KIF7, KLHL17, KLK12, KMT2C, KMT2D, KRAS, KRT13, LAMA2, LAMA3, LGR4, LHX6, LHX8, LOXL3, LRP5, MAP1S, MARK1, MAST1, MEOX2, MFAP3L, MGA, MIPOL1, MON1B, MPC2, MS4A12, MS4A6E, MTMR14, MTMR7, MUC4, MUC6, MYH2, MYH7, MYLK2, MYO10, MYO9A, NACC1, NANOGNB, NBAS, NCBP3, NCOA1, NDUFB6, NEDD4L, NELL1, NFIC, NKX2-4, NMB, NUP210L, OAF, ODF4, OR4C3, OR51Q1, OR52L1, OR5AS1, OR5B12, OR5D16, OR5D18, OR5H14, OSBPL3, OTUD6A, OXR1, P3H4, PCDHA13, PCDHA6, PCDHB14, PCDHB7, PCDHB8, PCDHGA7, PCDHGA8, PDE6A, PDS5A, PDZRN3, PER2, PHLDB3, PKIB, PLCL2, POLDIP2, PPFIA2, PRDM11, PRKD1, PSEN2, PTGIR, PTPN7, PTPRD, PTPRT, PYROXD1, RALGAPA1, RALGAPA2, RANBP6, RB1, RBCK1, RFX2, RFX6, RGMA, RNASEH2A, RNF43, RPS3, RXFP3, RYR2, RYR3, SACS, SAT2, SBF1, SCAMP4, SCG3, SCRT1, SCTR, SDHC, SDK1, SELE, SEPSECS, SEPTIN12, SERPINA1, SEZ6, SH2B1, SHF, SHISAL1, SLC41A1, SLC61A1, SLC6A7, SMC2, SMCHD1, SMO, SNX11, SORCS1, SPAG4, SPIN3, SPMAP1, STARD9, STRADA, SYNE1, SYNE2, SYNPR, TAF2, TAS2R4, TCERG1L, TDRD15, TMEM169, TMEM74B, TP53, TP53BP2, TPX2, TRIM58, TRO, TRPC3, TRPM1, TTN, UBR2, USP17L2, USP43, UTP20, VCX2, VN1R2, WDFY4, WDR81, XKR5, ZBTB44, ZCCHC10, ZDHHC24, ZFP57, ZNF385B, ZNF469, ZNF780B, ZNF790, ZNF814, ZNF835
